Paper: PMC10580525
Gene lists read by software from the paper's tables and supplementary files (Rummagene). Names were converted to human gene symbols, whatever the organism studied; row order is not kept.

Column: 13044_2023_185_MOESM4_ESM.xlsx-Location-Unnamed_5; 13044_2023_185_MOESM4_ESM.xlsx-Relevance-Unnamed_1; 13044_2023_185_MOESM6_ESM.xlsx-Sheet1-Unnamed_1; 13044_2023_185_MOESM9_ESM.xlsx-Sheet1-Table_S10_Raw_data_of_RT-PCR; 13044_2023_185_MOESM9_ESM.xlsx-Sheet1-Unnamed_3
Caption: ASPRV1, LAMA3, LAMA4, PNMA1, PNMAL1, RGAG1, RGAG4, SMAD1, SMAD7, and SUMO1 (Fig. 3I, Table **S4**)  Supplementary Material 4: Table S4. PPI network of ZZCH12 and its correlation with immune and tumor stemness and tumor mutational load
Genes (12): ZCCHC10 ZCCHC12 ZCCHC14 ZCCHC17 ZCCHC18 ZCCHC2 ZCCHC24 ZCCHC3 ZCCHC4 ZCCHC7 ZCCHC8 ZCCHC9

Column: 13044_2023_185_MOESM4_ESM.xlsx-Relevance-Unnamed_2
Genes (25): AKT1 APC ATM BRAF BRCA1 BRCA2 BRIP1 CDH1 CHEK2 EGFR HRAS KRAS MLH1 MSH2 MSH6 NKX2-1 PALB2 PIK3CA PTEN RET TG THRB TP53 TPO TSHR

Column: 13044_2023_185_MOESM3_ESM.xlsx-PPI-Table_S3_PPI_network_of_ZZCH12_and_its_correlation_with_immune_and_tumor_stemness_and_tumor_mutational_load
Caption: proportion of patients with low ZCCHC12 expression were among the patients who died (Table **S3**)  Supplementary Material 3: Table S3. ZCCHC12 expression and its correlation with THCA survival and staging
Genes (10): ASPRV1 LAMA3 LAMA4 PNMA1 PNMA8A RTL5 RTL9 SMAD1 SMAD7 SUMO1

Column: 13044_2023_185_MOESM3_ESM.xlsx-PPI-Unnamed_1
Genes (6): LAMA4 PNMA8A RTL5 RTL9 SMAD7 ZCCHC12
